Paper: PMC12379153
Gene lists read by software from the paper's tables and supplementary files (Rummagene). Names were converted to human gene symbols, whatever the organism studied; row order is not kept.

Column: 41598_2025_15574_MOESM1_ESM.docx-0-Gene
Genes (9): IL15, GAPDH, PCNA, AQP3, PYY, TJP1, IL6, SLC6A4, TRH
